Paper: PMC7319148
Source: Rummagene, which extracts columns of genes from supplementary tables. Genes are given as human symbols even where the study used another organism, and not in the table's order.

Column: ECE3-10-5990.nxml--Gene
Caption: 16,570 bp (Figure 2) and is deposited in the GenBank database under accession numbers MK279**3**  The AT‐ and GC‐skew in the PCGs of Homatula laxiclathraAATP6ATP8COICOIICOIIIND1ND2ND3ND4ND4LND5ND6Cytb12SrRNA16SrRNAD‐LoopTotal
Genes (12): MT-ND4, MT-CO2, MT-CO3, MT-ND6, MT-CO1, MT-ND3, MT-ND5, MT-ND4L, MT-ND1, MT-ATP8, MT-ATP6, MT-ND2
